Paper: PMC3710955
Gene lists read by software from the paper's tables and supplementary files (Rummagene). Names were converted to human gene symbols, whatever the organism studied; row order is not kept.

Column: fphys-04-00179.nxml--Gene_name
Caption: BrS**2**  Mutations in genes associated with BrS2-BrS17GPD1LCACNA1CCACNB2SCN1BKCNE3SCN3BKCNH2KCNJ8CACNA2D1RANGRFKCNE5KCND3HCN4SLMAPTRPM4SCN2B
Genes (16): KCNH2 SCN2B SLMAP CACNB2 KCNE5 KCNE3 CACNA2D1 GPD1L SCN1B SCN5A RANGRF HCN4 CACNA1C KCNJ8 SCN3B KCND3

Column: fphys-04-00179.nxml--Gene
Caption: BrS**2**  Mutations in genes associated with BrS2-BrS17GPD1LCACNA1CCACNB2SCN1BKCNE3SCN3BKCNH2KCNJ8CACNA2D1RANGRFKCNE5KCND3HCN4SLMAPTRPM4SCN2B
Genes (16): SCN1B GPD1L CACNB2 TRPM4 KCNJ8 RANGRF KCND3 SCN2B KCNE3 KCNH2 CACNA2D1 CACNA1C KCNE5 HCN4 SCN3B SLMAP
